Paper: PMC6032216
Gene lists read by software from the paper's tables and supplementary files (Rummagene). Names were converted to human gene symbols, whatever the organism studied; row order is not kept.

Column: ijms-19-01787.nxml--Name
Caption: all respects, potential valuable targets for cancer therapy, are summarized in Table 1 and **Table 2**  STAT3 repressorsPIAS3TIP60DAXXKAP-1PDLIM2IKB-ζHIC1Fbw7SIPARSin3AGRIM-19Attenuation of STAT3 nuclear translocationCypD
Genes (8): DAXX FAM220A HIC1 KAT5 NDUFA13 PDLIM2 PIAS3 PPIF
